Gene lists read by software from the paper's tables and supplementary files (Rummagene). Names were converted to human gene symbols, whatever the organism studied; row order is not kept.

Genes (5): CAPN6, CCL22, CD274, KLF4, SIRT1
Column: CAM4-12-11602.pdf-2-IL-6R

Paper: PMC10242310
